Gene lists read by software from the paper's tables and supplementary files (Rummagene). Names were converted to human gene symbols, whatever the organism studied; row order is not kept.

Genes (5): ABCG2 NANOG SOX2 GAPDH ZNF488
Column: crt-2014-311.nxml--Gene
Caption: dehydrogenase (GAPDH) was used as the normalization control. The primers used are listed in **Table 1**  Nucleotide sequences of the primers used for RT-qPCRZNF488ABCG2NANOGSOX2GAPDH

Paper: PMC4720103
